Paper: PMC12661461
Source: Rummagene, which extracts columns of genes from supplementary tables. Genes are given as human symbols even where the study used another organism, and not in the table's order.

Column: CAM4-14-e71419-s001.docx-4-Gene_name
Genes (8): ANKRD62, BRCA2, CCND1, FGF19, FGFR1, GRM8, KRAS, ZNF703

Column: CAM4-14-e71419-s001.docx-5-Gene_name
Genes (6): BRAF, CDKN2A, FBXW7, FLT1, KRAS, SMAD4
